Source: Rummagene, which extracts columns of genes from supplementary tables. Genes are given as human symbols even where the study used another organism, and not in the table's order.

Genes (20): KMT2D KMT2C KRAS SOX9 ATM ERBB3 CIC FBXW7 PIK3CA CASP8 TP53 PTEN BRAF AMER1 ERBB2 AXIN2 SMAD4 ARID1A CDKN1B APC
Column: CAM4-10-4375-s001.docx-0-Somatic_mutations
Caption: cohort compared with TCGA cohort, no significant difference was observed (p = 0.162) (Table **S1**)  Supplementary Material  Click here for additional data file

Paper: PMC8267122
